Paper: PMC3751083 (part 3 of 4)
Source: Rummagene, which extracts columns of genes from supplementary tables. Genes are given as human symbols even where the study used another organism, and not in the table's order.

Column: 1471-2164-14-497-S3.xls-gene_cluster_7-Unnamed_2; 1471-2164-14-497-S3.xls-gene_cluster_7-Unnamed_6
Genes (902): ABCC3, ABCC9, ABCG1, ABLIM1, ABO, ABR, ABTB2, ABTB3, ACACB, ACBD3, ACOT12, ACOT9, ACTA1, ACTN3, ACYP2, ADA, ADAM12, ADAM29, ADAMTS15, ADAMTS6, ADAR, ADARB1, ADARB2, ADAT2, ADCK1, ADCY2, ADCY9, AGA, AGAP1, AGL, AHCTF1, AHSG, AK9, AKAP11, AKNA, ALDH1A2, ALG8, ALK, ALKBH3, ALMS1, ALOX12B, ALX4, AMPD3, ANAPC1, ANAPC4, ANGPT4, ANGPTL2, ANK3, ANKRD11, ANKRD50, ANKS1A, ANO1, ANO3, AOAH, AOPEP, APBA1, APBB2, APC, APOA2, APP, APPL2, AQP2, ARHGAP15, ARHGAP31, ARHGEF10, ARID5B, ARNT2, ARPP21, ARRB1, ASTN2, ATG2B, ATM, ATP6V0D2, ATP8A1, ATP8A2, ATP9B, ATXN1, AXDND1, BARD1, BCL2, BEST3, BHLHE40, BTN2A1, C1QB, C20orf96, C3AR1, C4BPB, CA10, CA6, CACNA1C, CACNA1D, CACNA2D1, CACNA2D3, CADM1, CALD1, CAMK1D, CAMK2D, CARMIL1, CAV3, CBL, CC2D2B, CCDC93, CCL18, CCNY, CCSAP, CD101, CD163, CD164, CD1D, CD44, CD8A, CDH13, CDH17, CDH19, CDH22, CDH23, CDH5, CDH9, CDK14, CDYL, CDYL2, CEACAM5, CELF2, CELSR1, CEMIP, CFAP251, CHD6, CHD7, CHD9, CHL1, CHMP4B, CHN2, CHPF, CHPT1, CHST12, CHST7, CHST9, CHSY1, CLCA2, CLCN1, CLDN10, CLEC16A, CLNK, CLSTN2, CLUL1, CLYBL, CMIP, CMTM7, CNDP2, CNGB3, CNKSR3, CNNM1, CNOT2, CNTN1, CNTN5, CNTN6, CNTNAP2, CNTNAP5, COG3, COG5, COL14A1, COL23A1, COL4A2, COL5A1, COMMD10, COP1, COX11, COX15, CPAMD8, CPEB4, CPLX4, CPNE4, CPNE5, CPNE8, CPOX, CPQ, CRACR2A, CREB5, CREM, CRIM1, CRYBA4, CRYBB3, CRYL1, CSF3, CSMD1, CTBP2, CTNNA3, CTNNB1, CTSF, CUL2, CUTC, CYP1A2, CYP4F2, CYP4F3, CYP4V2, DAB1, DAPK1, DAPK2, DCAF13, DCLK1, DCTN1, DDAH1, DEFA5, DENND1A, DERL3, DEXI, DGKG, DGKQ, DHRS2, DIP2C, DKK2, DLG2, DLGAP1, DLGAP2, DMD, DNAH17, DNAH8, DNAH9, DNAI4, DNAJB6, DNHD1, DNPEP, DOCK1, DOCK2, DOCK4, DPF3, DPH3, DPP6, DPYD, DPYS, DRC7, DSCAM, DSG1, DSP, DUSP5, EDA, EDEM2, EFNB2, EHF, EIF2B3, EIF4G3, ELL, ELMO1, ELMO2, ELOVL4, EMC2, ENPP1, EPB41L4A, EPB41L4B, EPHA4, EPHA7, EPSTI1, ERBB4, ERG, ERN1, ESRRG, ETNK2, EXOC2, EXOC4, EYA4, EYS, F5, FAM107B, FAM135B, FAM13A, FAM13C, FAM171A1, FAM91A1, FARP2, FASLG, FBLN1, FCRL3, FCRL5, FGF1, FGF12, FGF14, FHIT, FHOD3, FIG4, FIGN, FILIP1, FLT3, FMNL2, FMO1, FOXC1, FOXJ2, FRAS1, FREM2, FRMD3, FRMD4A, FRMPD4, FRY, FSCN2, FSIP1, FSIP2, FSTL4, FSTL5, GABBR2, GALNT14, GALNT4, GALNT6, GALNTL5, GARNL3, GAS2, GAS7, GATAD2A, GCNT2, GDI2, GEMIN5, GFOD1, GIMAP8, GLDC, GLI2, GLIPR1, GLIS3, GLP1R, GMDS, GNA14, GNAI3, GNAL, GNAQ, GNB1, GPC5, GPC6, GPR19, GPR22, GPR39, GPR61, GPR87, GRB10, GRHL1, GRIA3, GRIA4, GRID1, GRID2, GRIK3, GRIN2A, GRK5, GRM7, GTF2A1, HAO1, HBP1, HDAC9, HELT, HIC2, HLCS, HMBS, HMCN1, HNF1A, HNRNPC, HPCAL1, HPN, HPSE2, HSD17B4, HTR5A, IFNW1, IGF1R, IGFBP3, IGSF11, IGSF21, IL12B, IL17F, IL22RA2, IMMP2L, IMPG1, INSR, INTS3, IPO5, IREB2, IRF8, IRX6, ITGA11, ITGB2, ITPR2, ITSN2, IVD, JADE2, JAKMIP2, KANK1, KCNAB2, KCNH5, KCNIP1, KCNIP4, KCNJ16, KCNJ6, KCNK10, KCNQ1, KCNT1, KDM4A, KDM4C, KHDRBS2, KIAA0408, KIF13A, KIF1A, KIN, KLF15, KLF17, KLHL23, KLHL32, KLRB1, KRR1, KRT3, KRT76, KRTAP5-11, KRTAP5-2, KRTAP5-8, KRTAP5-9, KSR1, L3MBTL3, LAMA2, LARGE1, LCP1, LDB2, LDLRAD4, LHFPL3, LIN9, LINGO2, LIX1, LMAN1, LNX1, LOXHD1, LPCAT4, LPP, LRFN2, LRIG2, LRMDA, LRP12, LRP1B, LRRK2, LTBP1, LY75, LYST, LZTS1, MACO1, MACROD2, MAGI1, MAGI2, MAML2, MAN2A1, MANBA, MAP3K5, MAPKBP1, MARCHF4, MASP1, MAST2, MATN2, MAX, MBNL2, MCC, MCM10, MCM3, MCPH1, MCTP2, MDGA2, ME3, MEN1, MEX3C, MGAM, MGMT, MICAL2, MIPEP, MMAA, MMP2, MMP25, MPPED2, MRPL24, MRPS31, MS4A4A, MSANTD2, MSANTD4, MSI2, MSRB2, MT1X, MTAP, MTCL3, MTMR3, MTUS1, MTUS2, MTX3, MYB, MYD88, MYO10, MYO16, MYO1D, MYO3B, MYOCD, NAALAD2, NAGA, NAT8, NAV2, NBEA, NCAM2, NCAPD3, NDC1, NDST3, NDUFA12, NEBL, NEDD4L, NEDD9, NELL1, NEUROD1, NGB, NGLY1, NHEJ1, NIN, NIPSNAP2, NLGN1, NLN, NLRP7, NLRP8, NMNAT3, NOS1, NPAS3, NR1I2, NRBF2, NRG1, NRXN1, NT5C2, NTN1, NTRK2, NUBP1, NUBPL, NUDT5, NUP133, NUP210, OGFRL1, OLFM3, OOSP2, OPALIN, OPCML, OPRD1, OR11A1, OR12D2, OR4K2, OR52N4, OR8S1, OSBPL10, OTOP1, OTOR, P2RY13, PACRG, PACS1, PAK5, PALM2AKAP2, PAPPA, PAPPA2, PARD3, PARD3B, PARP4, PARVB, PATJ, PCCA, PCDH7, PCDH9, PCOLCE2, PCP4, PCSK1, PDE4B, PDE4D, PDE8B, PDGFD, PELI2, PELI3, PES1, PEX26, PEX7, PFKFB3, PHB1, PHF20L1, PHTF2, PHYHIPL, PIK3CD, PIK3R3, PITPNC1, PITPNM3, PIWIL3, PKHD1L1, PKIG, PKP4, PLA1A, PLA2G4F, PLA2R1, PLAA, PLB1, PLCB1, PLCXD2, PLD1, PLXDC2, PLXNA2, PLXND1, PMEPA1, PNPLA1, POLR2I, POU6F2, PPFIBP2, PPIL6, PPP1R26, PPP2R1A, PPP2R2C, PPP2R5D, PPY, PRAC1, PRDM16, PRDM5, PRDX4, PREX1, PRIM2, PRKACG, PRKAG2, PRKCA, PRKCE, PRKD1, PRKD3, PRKN, PRMT2, PROM1, PRSS12, PSMA1, PSMC1, PSMG2, PTGER3, PTPRF, PTPRG, PTPRM, PZP, RAB20, RAET1G, RAI1, RALA, RALGPS1, RAMP3, RAPGEF3, RARB, RASGEF1C, RASGRF2, RASSF5, RASSF8, RBFOX1, RBM7, RBMS3, RD3, REEP3, REEP5, REG1A, RELN, REV3L, RGS1, RGS12, RGS17, RGS22, RGS6, RGS7, RHEBL1, RHOBTB1, RIBC2, RIMBP2, RIN2, RNF111, RNF130, RNF144A, RNF157, RNF17, ROBO1, RORA, RPL13, RPL31, RPP40, RPRD1B, RPS14, RPS6KA2, RPTOR, RRAS2, RREB1, RRM1, RSAD2, RSBN1L, RSU1, RTL6, RTN1, RTTN, RXRG, RYR3, SAMD12, SAMD4A, SASH1, SBNO2, SCAPER, SCARA5, SCCPDH, SCD5, SCUBE1, SDCCAG8, SDK1, SEC24D, SEMA3E, SEMA4D, SEMA5A, SEMG2, SENP6, SERGEF, SERINC3, SERPINA1, SERPINA5, SERPINA9, SEZ6L, SFRP1, SFXN1, SGCG, SGCZ, SGMS1, SGPP2, SH2D4A, SH3GL2, SIPA1L2, SIRAL2, SLC12A7, SLC13A5, SLC16A1, SLC18A2, SLC1A1, SLC1A2, SLC22A3, SLC24A3, SLC24A4, SLC25A3, SLC25A32, SLC26A3, SLC2A1, SLC2A9, SLC30A10, SLC35D3, SLC39A11, SLC39A12, SLC39A8, SLC4A5, SLC4A8, SLC6A1, SLC9A7, SLC9A9, SLC9C1, SLCO3A1, SLCO5A1, SLCO6A1, SLIT3, SLPI, SMAD5, SMARCA2, SMARCAL1, SMARCC1, SMC1B, SMOC2, SMYD3, SNRPB, SNX19, SORBS2, SORCS3, SOX5, SPANXA2, SPATA16, SPATA17, SPG7, SPOCK3, SPON1, SPPL3, SPRYD4, SPTBN1, SPTBN4, SRCIN1, SRGAP3, SRP19, SRXN1, SSB, SSR1, ST3GAL1, ST3GAL3, ST3GAL5, ST6GAL1, ST8SIA6, STAB2, STARD13, STIM1, STK32B, STK33, STMN2, SULF2, SUPT3H, SVIL, SYCP2, SYN3, SYNE1, SYNE2, SYNE3, SYNJ2, SYT6, SYTL3, TACC2, TACR1, TAFA2, TAFA5, TARP, TBC1D31, TBPL2, TBXAS1, TCERG1L, TCF20, TEC, TEKT3, TEP1, TERT, TEX12, TFCP2L1, TFDP2, TFF3, TGFBI, TGM6, THEMIS2, THRSP, THUMPD2, TIAM1, TIMD4, TM9SF2, TMC2, TMEM131L, TMEM132B, TMEM132D, TMEM14A, TMEM184B, TMEM245, TMEM266, TMEM60, TMX4, TNFAIP8, TNFRSF10B, TNFRSF19, TNS1, TOMM34, TOR1A, TOX, TP53I11, TP63, TP73, TPD52L1, TPH1, TPH2, TPO, TRIM2, TRPC4AP, TRPM1, TSHZ2, TSNARE1, TSPAN5, TTC29, TTC39B, TTK, TTPAL, TUBGCP3, TUSC3, TWSG1, TXNDC5, TXNRD2, UBR2, UBR3, UBR4, UGT2A1, UNC13D, UNC5C, UPB1, USH1C, USH2A, VGLL4, VIT, VSTM4, VWA5A, WASHC4, WBP1L, WDR37, WDR45B, WDR54, WDR64, WIPI1, WLS, WNT9A, WWOX, WWP2, XIRP2, ZBTB7C, ZC3H15, ZCCHC9, ZHX2, ZMAT4, ZNF160, ZNF214, ZNF280C, ZNF343, ZNF354C, ZNF385B, ZNF420, ZNF462, ZNF467, ZNF496, ZP2, ZRANB2

Column: 1471-2164-14-497-S3.xls-gene_cluster_8-Unnamed_2; 1471-2164-14-497-S3.xls-gene_cluster_8-Unnamed_6
Genes (719): AAK1, ABCB5, ACACB, ACTR3, ADAM12, ADAMTS5, ADAMTSL1, ADARB2, ADGRF5, ADGRL3, AGAP1, AHNAK, AKAP6, AKAP9, AKR1D1, AKR7A2, ALCAM, ALDOB, AMDHD1, AMN, ANGPT1, ANGPT4, ANK1, ANO2, ANO4, ANOS1, APOB, ARAP1, ARFGEF2, ARHGAP15, ARHGAP28, ARHGEF10, ARHGEF18, ARL15, ARMH3, ARPP21, ART3, ASAP1, ASCC2, ASIC2, ASPA, ASRGL1, ASTN2, ATE1, ATP2B2, ATRN, ATRNL1, ATXN1, B4GALNT3, BACE2, BANF2, BAZ1A, BCAS3, BICD1, BMPER, BMPR1B, BMPR2, BRIP1, BSND, BTBD7, C8A, C9orf78, CAB39L, CABP5, CACNG3, CADM1, CAMK2N2, CAMTA1, CARMIL1, CASP14, CASR, CBLN1, CCDC13, CCDC171, CCDC33, CCDC7, CD47, CD48, CD59, CD83, CDC16, CDC42SE2, CDH1, CDH20, CDH3, CDH4, CDK14, CDK18, CDKAL1, CDON, CDYL2, CEACAM16, CEMIP, CEP15, CEP170, CEP43, CFAP43, CHAT, CHD1L, CHIA, CHL1, CHN2, CHRDL2, CHRNB1, CIMAP1D, CIMAP3, CLASRP, CLDN10, CLEC4A, CLU, CMIP, CNBD1, CNGB1, CNOT4, CNTN4, CNTN5, CNTN6, CNTNAP2, CNTNAP4, CNTNAP5, CNTRL, COL13A1, COL4A2, COL5A1, COL6A3, COLEC12, COLGALT2, COMMD6, CPM, CPNE4, CPNE5, CPQ, CR2, CREB5, CREG2, CRMP1, CRYGC, CRYGN, CSMD1, CSMD3, CSNK1G3, CST1, CST5, CTBP2, CTNNA3, CXCL5, CXXC5, CYP4F3, CYYR1, DAB1, DCAF8, DCANP1, DCBLD1, DCC, DCDC2, DDAH1, DDX31, DEFA3, DEFB113, DEFB114, DGKB, DGKG, DIO1, DIP2C, DKK2, DLC1, DLG2, DLST, DMD, DNAH11, DNAH5, DNAH9, DNAI3, DNAI4, DNAJC10, DNER, DNM3, DOCK1, DOCK8, DOK6, DOP1B, DPYSL2, DSC3, DSCAM, DSP, DST, DSTYK, DUSP5, DYNLT5, EBF3, EEF1A2, EGF, EIF4E2, ELAVL4, ELMO1, EMP1, ENAH, EPB41L4B, EPHA4, EPHB1, ERAL1, ERC1, ERC2, ERICH1, ERICH5, ESRRB, ETS1, EVC, EVC2, EXT2, EYA2, EYA4, FAAH, FABP1, FAM110A, FAM227B, FAM3D, FAM78B, FAT2, FBLN1, FBXL17, FBXL7, FBXO15, FCHO1, FCHO2, FCRL5, FCRLB, FER1L6, FERMT1, FGF14, FHIT, FMNL2, FMO5, FMOD, FNDC3B, FOXA3, FOXJ2, FOXM1, FOXN3, FOXP1, FOXQ1, FPR1, FXYD4, GABBR2, GALK2, GALNT10, GALNT14, GALNT2, GASK1B, GBP7, GEM, GFI1B, GHITM, GHSR, GLIPR1, GLT1D1, GMCL1, GMDS, GNA14, GNA15, GNAO1, GNG12, GOLGA5, GPLD1, GPM6A, GPR180, GPR37, GRIA2, GRIA4, GRID2, GRIK3, GRM7, GRM8, GSTM3, HAL, HAS2, HCRTR2, HDAC4, HECW1, HHAT, HHATL, HIBADH, HIVEP1, HIVEP3, HMGB4, HMOX2, HPGD, HPN, HPSE, HPSE2, HS3ST2, HS3ST4, HS6ST3, HSPA2, HTR3A, HTT, ICAM5, IFT57, IGSF11, IGSF21, IL1RAP, IL2RA, IL31RA, IL4R, INPP4B, IQGAP2, IRF2, ITGA8, ITGA9, ITGB8, JARID2, KALRN, KCNB2, KCNC2, KCNIP2, KCNIP4, KCNJ6, KCNMB2, KCNQ1, KCNQ3, KCNQ4, KCNQ5, KDM4C, KIAA1191, KIAA1217, KIAA1549L, KIF13A, KIF16B, KIZ, KLF5, KLHL5, KLRB1, KRR1, KRT71, KSR2, LARGE1, LDB2, LDLRAD4, LGMN, LHFPL3, LHX9, LIMD1, LINGO2, LIPC, LNX1, LOXHD1, LRFN2, LRP1B, LRP2, LRPAP1, LRRC1, LRRC52, LTA4H, LTF, LTO1, LYST, MACROD2, MAD1L1, MAD2L1, MALT1, MAML2, MAN1A1, MAN1A2, MAOA, MAP2K4, MAP4K4, MAPK4, MARCHF8, MASP2, MCC, MDGA1, MDM4, MED10, MEGF11, MEP1B, MET, MFSD1, MGAT4C, MGST2, MINPP1, MIPOL1, MLPH, MROH7, MSI2, MTMR3, MTMR7, MTURN, MTUS1, MTUS2, MYBPC1, MYO10, MYO3B, MYO9A, MYOC, MYOM2, MYOM3, MYRFL, NAALADL2, NALCN, NAV2, NBEA, NCAM2, NCOA5, NDUFA12, NEDD4, NEDD4L, NEGR1, NELL1, NENF, NFATC2, NFIA, NFKB1, NKAIN3, NKG7, NKX2-3, NLGN1, NLRC5, NME8, NMNAT2, NMRAL1, NPAS2, NPAS3, NPFFR2, NR3C2, NRG1, NRG3, NRSN1, NRXN1, NRXN3, NSMCE4A, NTN4, NTNG1, NTPCR, NTRK2, NUDCD3, NUF2, NUP133, OLFM3, OPCML, OR12D2, OR4F6, OR52M1, OR5B17, OR5B3, OR6N1, OR6Y1, P2RX7, PACC1, PADI3, PAK5, PAMR1, PANX1, PARP11, PAX5, PAXIP1, PCDH11X, PCDH15, PCNX2, PCSK2, PDE10A, PDE11A, PDE4D, PDGFRA, PDGFRL, PDIA5, PDIA6, PDZD2, PDZRN3, PHF21A, PHGDH, PHLDB2, PIAS1, PIGC, PIGK, PIK3CG, PIP5K1B, PLA2G6, PLAUR, PLCE1, PLEKHH1, PLSCR1, PLSCR2, PLSCR4, PLXDC2, PLXNA4, PLXNC1, PMVK, PNPLA4, POLR2A, POPDC1, POPDC3, POU6F2, PPARGC1B, PPBP, PPM1E, PRICKLE2, PRKAG2, PRKCQ, PRKD3, PRKG1, PRKN, PROX1, PRRT1, PRSS3, PRSS35, PTGFR, PTPN14, PTPN3, PTPRD, PTPRG, PTPRM, PTPRN2, PTPRR, PUM3, PXYLP1, RAB15, RAB31, RAB6B, RAD51C, RAI14, RAPGEF3, RARB, RASGRF1, RBBP5, RBFOX1, RESF1, REV3L, RGS6, RIN3, RIPOR2, RNF126, RNF4, RNF43, ROBO2, ROR2, RORA, RPL32, RPL38, RPS16, RRM2B, RSU1, RUNX1, RXRG, RYR2, RYR3, SAMD4A, SAXO1, SCD5, SCEL, SCFD2, SCG3, SCLY, SCN9A, SCNN1G, SCOC, SDK1, SEC23A, SELENOT, SEMA3E, SEMA5A, SENP5, SENP7, SEPTIN4, SERGEF, SFRP4, SFT2D2, SGIP1, SGMS1, SGSM1, SH2D4A, SH3BGR, SH3D19, SHPK, SIGLEC15, SIRPD, SIRT5, SLC13A1, SLC16A12, SLC1A3, SLC24A3, SLC25A13, SLC26A3, SLC2A9, SLC35D1, SLC39A11, SLC39A12, SLC44A3, SLC4A4, SLC6A7, SLC8A1, SLC9A9, SLIT1, SLMAP, SMAD2, SMG1, SMPX, SNAP91, SNORC, SNTG1, SORBS2, SOX5, SP1, SPAG16, SPATA46, SPIRE1, SPPL3, SSBP2, ST3GAL1, ST3GAL6, ST6GAL1, ST6GALNAC3, STAB2, STARD3NL, STIM2, STOX2, STXBP4, STXBP6, SUPT3H, SUPT4H1, SUPT5H, SUSD4, SVIL, SVOP, SYMPK, SYN3, SYNE1, TANK, TAX1BP1, TBC1D22B, TBX5, TCERG1L, TCF4, TCTA, TDRP, TEAD1, TECTB, TEKT1, TENM1, TEX14, TGFBI, THG1L, TIAM1, TIMMDC1, TIMP3, TKT, TLR2, TMCC2, TMEM108, TMEM132D, TMEM14A, TMEM217, TMEM81, TMTC2, TNKS2, TNS3, TOR1B, TOX, TP53AIP1, TRAF3IP2, TRHDE, TRIM2, TRPM6, TSPAN15, TSPAN9, TTC29, TTC7B, TTLL5, TTPA, TUB, UACA, UBE2F, UBE2I, UBE2K, UBE2R2, UFC1, UGT2A3, UGT8, UMODL1, UPF2, UQCR10, USH2A, VASN, VAX1, VCAN, VEPH1, VIT, VPS13C, VPS13D, WDFY3, WDR33, WDR70, WHRN, WIPF1, WLS, WWC1, WWOX, XYLT1, YIPF1, YTHDC2, YWHAE, ZBTB16, ZBTB20, ZBTB21, ZFPM2, ZMAT4, ZNF112, ZNF189, ZNF236, ZNF274, ZNF365, ZNF385D, ZNF438, ZNF667, ZNF676, ZNF74, ZNFX1, ZP2, ZSCAN10, ZWINT

Column: 1471-2164-14-497-S3.xls-gene_cluster_9-Unnamed_2; 1471-2164-14-497-S3.xls-gene_cluster_9-Unnamed_6
Genes (643): ABCC1, ABHD2, ABR, ACOXL, ACVR1B, ADAM2, ADAMTS17, ADAMTS19, ADCK1, ADCY8, ADCY9, ADCYAP1R1, ADGRA3, ADGRV1, ADTRP, AFAP1, AGBL4, AGL, AHI1, AKAP6, AKAP9, ALDH5A1, ALKBH8, ALX4, ANK3, ANKK1, ANKRD22, ANO4, ANO6, ANXA1, ANXA6, AOAH, AP3B1, APOBEC1, APOH, APOL4, ARHGAP15, ARHGAP22, ARHGAP8, ASCC2, ASCL2, ASIC2, ASNS, ASTN2, ATOH8, ATP8A1, ATP8A2, ATXN1, AXIN2, B3GALT5, B4GALNT3, BABAM2, BACE2, BCL2L15, BHLHE40, BLOC1S5, BMP3, BTG3, C16orf54, C1QTNF7, CA2, CA3, CABIN1, CACHD1, CACNA1E, CACNA2D1, CADM1, CADPS, CALCR, CALCRL, CALHM4, CAMK1D, CAMTA1, CAPN13, CAPN5, CARD11, CCBE1, CCDC80, CD83, CD9, CDH11, CDH13, CDH19, CDH23, CDH7, CDK14, CDKAL1, CDKN1B, CEP112, CEP170B, CEP43, CEP85L, CFAP61, CHCHD3, CHD7, CHMP1B, CHST9, CLDN2, CLEC12A, CLNK, CLSTN2, CLTA, CMYA5, CNDP2, CNGB1, CNIH3, CNTN3, CNTN5, CNTN6, CNTNAP2, COL15A1, COL23A1, COLEC12, CORO2A, COX10, CPNE2, CPSF6, CRIPT, CRLF1, CSMD1, CSMD2, CSMD3, CSRNP3, CSTB, CTBS, CTNNA3, CTSV, CUBN, CWF19L2, CXCL1, CXCL14, CYP4F12, CYP7B1, CYTH1, CYTH4, CYTIP, DAAM1, DAB1, DCC, DCDC2, DCLK1, DEFB132, DGKH, DIAPH2, DLC1, DLG2, DLGAP1, DMD, DNAH11, DNAH5, DNAH9, DNMT3A, DOCK1, DOCK2, DOCK4, DOP1B, DPP10, DPYD, DRC7, DRD2, DRP2, DUSP29, DYM, DYNC1I1, DYNC1I2, DYNC2LI1, DYRK4, EFEMP1, EFHC2, EFNA5, EGF, EHD3, EHF, EIF2B1, EIF4A2, EIF4E3, ELAC2, ELAVL2, EMILIN2, EML1, ENOX1, EPB41L4B, EPHA10, ERC2, ERCC3, ERICH5, ESRRG, ETNPPL, ETV6, EVI5, FA2H, FAM110A, FAM194C, FAM241B, FAM53B, FARS2, FBLN1, FBN3, FBXL17, FBXO7, FBXW12, FCRL6, FGF13, FGF18, FGF3, FGF5, FHIP2A, FHIT, FHL2, FMO3, FNTB, FOCAD, FOSL2, FOXN4, FRAS1, FREM1, FRMD4A, FRMPD4, FRY, FSAF1, FSTL5, GABRB2, GABRB3, GABRP, GALNT14, GALNT6, GALNT7, GALR1, GART, GCM1, GDF7, GIMAP5, GLCCI1, GLDC, GLI2, GLRA2, GLRA3, GMDS, GNA14, GNAO1, GNE, GNG11, GNL3, GNPTAB, GPC5, GPC6, GPR26, GPR39, GRAP2, GRIA3, GRIA4, GRID2, GSTA4, GULP1, GYG2, GZMK, H2BC11, H2BC13, H2BC15, HDAC11, HECW1, HERC4, HEY1, HEY2, HIBADH, HS3ST4, HS6ST3, HSD17B2, HSF2BP, HSPG2, HTATIP2, IBSP, ICA1, IFI44L, IFT88, IGF1R, IGFBP5, IGSF22, IL12B, IL12RB2, IL17RD, IL1RAPL1, IMMP2L, IRF2, ISCA2, ISYNA1, ITPK1, IWS1, JAGN1, JAML, JPH2, JRK, JUP, KAT6B, KAZALD1, KCNA6, KCNG4, KCNH5, KCNJ6, KCNMA1, KCNN2, KCNQ1, KCNQ3, KCTD16, KHDRBS3, KIAA0040, KIF20B, KIRREL3, KLF15, KLHDC8A, KLHL31, KRT27, KRTDAP, KSR2, L3MBTL4, LCP1, LDLRAD4, LHFPL3, LHX2, LRMDA, LRP2, LRRC2, LRRK1, LSAMP, LUZP2, LY6K, LYRM4, LYSMD3, MACROD2, MAGI2, MAGI3, MAMDC2, MAP3K2, MAP3K8, MAP4K3, MAP6D1, MARCHF1, MBP, MCEE, MCHR2, MCPH1, MDGA1, MDGA2, METAP1D, MGLL, MGST2, MKLN1, MN1, MOB3B, MOCOS, MORC4, MOXD1, MRO, MRPS9, MSRA, MSRB3, MUSK, MYBPH, MYO16, MYO18B, MYOCD, MYOM2, NAALADL2, NACC2, NANS, NAT2, NCAM1, NCKAP1L, NCMAP, NCOA7, NEK4, NELL1, NHS, NIPAL3, NKAIN3, NLN, NLRP11, NLRP6, NOL4, NOS1AP, NPAS3, NPHP4, NRCAM, NRXN1, NSDHL, NT5DC2, NUAK1, OCM, OLAH, OLFML3, OPCML, OR51M1, OR51V1, OR5AU1, OR6B2, OR9G9, OTOR, PABPC5, PACRG, PAK5, PAMR1, PANK1, PAQR8, PARD6G, PARP1, PARVB, PBRM1, PCDH11X, PCDH7, PCP4, PCSK5, PCSK6, PDE11A, PDE1A, PDE4D, PDE5A, PDE7B, PDE9A, PDK1, PDLIM5, PDZD2, PF4V1, PFN4, PHEX, PHF21B, PHTF1, PIK3R3, PIP4K2A, PJA1, PKD1L2, PLA2R1, PLB1, PLCB1, PLEKHA7, PLXNB1, POLR2I, PPCS, PPFIA2, PPP1R14C, PPP2R2A, PRCP, PRICKLE2, PRIM2, PRKAA2, PRKAG2, PRKCA, PRKCD, PRKCH, PRKG1, PRKN, PRL, PRMT3, PROC, PROK2, PROM1, PRSS21, PTCHD1, PTH2R, PTPRD, RAB3C, RAD51B, RAI14, RALGPS1, RARB, RASAL2, RASGRF2, RBM15, RBM33, RBMS1, REN, RFTN1, RFX1, RGS6, RGS7, RIMKLA, RIMKLB, RIMS1, RIMS2, RNASE2, RNF111, RNF130, RNLS, ROBO1, ROR1, RPH3AL, RPP40, RRAGD, RSBN1, RTP2, RWDD3, RWDD4, RYR2, SAP30L, SCCPDH, SCMH1, SCNN1G, SDCCAG8, SEC62, SEMA5A, SEPTIN11, SEPTIN7, SERPINA1, SEZ6L, SGCB, SGCG, SH3RF1, SHROOM2, SIGLEC10, SIRAL2, SIRT1, SLBP, SLC16A4, SLC24A3, SLC25A12, SLC25A21, SLC25A25, SLC2A9, SLC35D3, SLC44A5, SLC4A10, SLC4A4, SLC6A7, SLIT3, SMAD5, SMARCA2, SNAP25, SNTG2, SNX19, SNX25, SOAT1, SPATA18, SPCS1, SPINK5, SPOP, SPPL3, SPSB4, SSTR4, SSUH2, ST18, STAB2, STARD13, STAU2, STK25, STMN2, STPG1, SUFU, SULF2, SYNDIG1, SYNE1, SYT13, TAAR2, TACC3, TAF2, TAFA1, TBC1D22A, TBL1X, TBX15, TBX4, TCERG1L, TEX35, TFCP2L1, TFEC, TFPI, TG, TGFBR2, THOC1, THRB, TIRAP, TJP2, TM9SF2, TMC1, TMCC3, TMEFF2, TMEM108, TMEM129, TMEM132D, TMEM164, TMEM183A, TMEM266, TMEM40, TMEM51, TMEM87B, TMPRSS11A, TMPRSS11F, TMPRSS15, TMPRSS4, TNFRSF11A, TNN, TOX, TP53I11, TPD52, TRAM2, TRIB2, TRIM44, TRIM5, TRIM9, TSPAN5, TSPAN9, TTC12, TTC39B, TTC39C, TTC7A, TTPA, TULP4, TXNDC5, UBASH3B, UBE2M, UBLCP1, UBN1, USP28, USP31, USP46, USP48, VAV3, VDAC2, VIT, VSTM4, VWA8, WAPL, WARS2, WASHC5, WWOX, XDH, XKR3, XKR4, XRCC4, XXYLT1, ZFP36L1, ZFP69B, ZFPM2, ZFX, ZHX2, ZMYND12, ZNF320, ZNF341, ZNF385D, ZNF407, ZNF415, ZNF430, ZNF644, ZNF678, ZNF714, ZSCAN31

Column: 1471-2164-14-497-S3.xls-gene_cluster_10-Unnamed_2; 1471-2164-14-497-S3.xls-gene_cluster_10-Unnamed_6
Genes (511): A2ML1, ABCA13, ABCC1, ABCC6, ABCG1, ABI3BP, ABTB3, ACSL5, ACTN2, ACVR1, ADAMTS20, ADAMTSL1, ADCY2, ADD2, ADGRD2, ADGRL3, ADSS2, AFAP1L2, AIMP2, AKAP9, ALDH5A1, ALG12, ALK, ALKBH8, ALOX15B, ALOX5, ALOX5AP, AMDHD1, ANGPT1, ANO1, ANO2, AOAH, APBB2, ARHGAP22, ARHGAP24, ARHGAP26, ARHGEF10, ARHGEF26, ARL15, ARSG, ASB11, ASIC2, ASS1, ATF7IP2, ATOX1, ATP6V1C2, ATRAID, B3GAT2, BBS9, BCR, BDH2, BET1L, BFSP2, BRAT1, BRCA2, BTAF1, BTG1, C11orf58, C12orf42, C1orf52, C6, CA8, CACHD1, CACNA1A, CACNA2D1, CAD, CADPS, CAMK1D, CAMTA1, CAPN13, CAPN9, CAVIN3, CCNB1IP1, CCRL2, CD109, CD82, CD93, CDC42BPA, CDC42EP3, CDH12, CDH13, CDH19, CDKAL1, CDON, CELF4, CENPT, CGNL1, CHCHD3, CHMP1A, CIITA, CIT, CLNK, CMAS, CMTM7, CNBD1, CNNM2, CNTN4, CNTN6, CNTNAP2, COA6, COG1, COL14A1, COL21A1, COL4A2, COL4A4, CPAP, CPNE4, CPNE5, CPS1, CRACR2A, CREG1, CSGALNACT1, CSMD1, CSMD2, CSMD3, CSRNP3, CTNNA2, CTNNA3, CTSL, CUL4B, CYP4F2, CYRIA, DAB1, DCAF6, DCLK1, DCLK2, DENND10, DGKB, DGKG, DHRS7, DLEU7, DLG2, DMGDH, DNAJB8, DNER, DOCK1, DOCK2, DOCK7, DPEP2, DPF3, DPP6, DPYD, DPYS, DUS2, DYNC2LI1, DYSF, EFNB2, EIF2AK1, EIF4E3, ELAC2, ELAVL2, EML1, ENOX1, ENPEP, ENPP6, EPB41L3, EPC1, ERAP1, ERC2, ERICH1, ESRP2, ESRRG, ETV1, EVC, EXOC2, EXT1, F2RL2, FAF2, FAM171A1, FARS2, FBLN1, FBXL17, FERMT1, FGF12, FHL1, FLI1, FRAS1, G3BP1, GABRA3, GABRB1, GALNT17, GAS7, GFRA1, GIMAP1, GLG1, GLIPR2, GLIS3, GLRA1, GPC5, GPC6, GREB1, GRIA3, GRIN2A, GRM1, GRM8, GUCY1A2, GYPC, H3C7, H4C4, H4C5, HABP2, HARS2, HDAC7, HLA-B, HS3ST4, HTR2B, IGSF21, IL15RA, IL1RAPL2, IL2RA, INSR, IPCEF1, IQGAP2, ITGA11, ITGA3, ITGA9, ITGBL1, ITIH5, JAKMIP1, JAZF1, KALRN, KANK1, KARS1, KCNIP4, KCNJ5, KCNK10, KCNK2, KCNMA1, KCNQ3, KHDRBS2, KIAA1217, KIF13A, KIF6, KLF14, KLF3, KLHDC4, KLHDC7A, KLHL26, KLHL31, KRT6A, KRTAP5-11, KSR2, L1TD1, LCE3E, LDLRAD4, LHFPL3, LIN7A, LONRF1, LRCH1, LRMDA, LRRC2, LRRC20, LRRC4C, LRRCC1, LTF, LUC7L2, LUC7L3, LY75, LY86, MACROD2, MAD2L1, MAGI2, MALL, MAMDC2, MAML3, MAOA, MAP1B, MAPKAP1, MBP, MCTS1, MDGA2, MDN1, MED27, MEF2A, MEGF11, MFGE8, MICAL2, MINPP1, MLIP, MMAA, MPC2, MRAP, MS4A8, MSI2, MTUS1, MUC16, MYO18B, MYO3B, NAALADL2, NCALD, NCAM1, NCF2, NDFIP2, NENF, NFATC3, NFIB, NLGN1, NLRP11, NOS1AP, NOX1, NPAS3, NTRK2, NUBPL, NUDT16L1, NUF2, NUTF2, NXPE2, OLIG2, OR2C1, OR2M2, OR2M3, OSBPL3, OSGEP, OVCH1, PACC1, PALLD, PALM2AKAP2, PAPLN, PAPPA, PAPPA2, PARP4, PARPBP, PARVB, PATJ, PAX3, PAX5, PAX7, PCBP3, PCDH15, PCDH17, PCDH7, PCDH9, PCYT1B, PDE1C, PDE3A, PDE8B, PDK2, PELI2, PEX7, PGBD5, PHACTR3, PHEX, PHLDB2, PI4KA, PIGA, PITPNC1, PLA2G15, PLA2G5, PLA2R1, PLCB1, PLCD3, PLEKHA7, PLOD2, PLS3, PLXNC1, POFUT3, POU2AF2, PPP2R1A, PRKCH, PRKCQ, PRMT8, PRR5, PSD3, PSMD1, PTPN14, PTPN3, PTPRB, PTPRC, PTPRD, PTPRE, PTPRG, PTPRK, PTPRM, PTPRO, PXYLP1, RAB6B, RALGPS1, RAPGEF3, RASSF3, RBFOX1, RBM15, RBM26, RERE, RFXANK, RGS12, RGS7, RGS7BP, RNASE9, RNF17, ROCK1, RORA, RPTOR, RTP3, RYR2, RYR3, SAP30L, SCARB2, SCD5, SCN11A, SEMA5A, SEMA6A, SERGEF, SERPINA1, SERPIND1, SH3PXD2A, SHROOM2, SKIC3, SLC12A1, SLC1A5, SLC22A23, SLC24A3, SLC25A11, SLC25A13, SLC30A3, SLC31A1, SLC35F1, SLC5A6, SLC6A2, SLC7A10, SLC7A8, SLC8A1, SLC8A3, SLC9A4, SLC9C1, SLCO5A1, SLCO6A1, SLIT1, SLIT3, SMARCA5, SMR3B, SMYD4, SNAP29, SORBS2, SORCS2, SOX5, SPATA33, SPATS2L, SPRED2, SRD5A1, SRGAP3, ST3GAL1, ST6GALNAC5, SUGCT, SV2C, SWT1, SYNE2, SYNPR, TACR1, TANC1, TAOK3, TARP, TBC1D1, TBCEL, TCERG1L, THAP11, TINAG, TJP2, TLL1, TM9SF3, TMEM132D, TMEM63C, TMPRSS13, TNC, TP73, TPP2, TPST2, TRAK1, TRAPPC12, TRIM44, TRIO, TSBP1, TSPAN2, UBASH3B, UBE2E2, UBE2E3, UBE2F, UCK2, USH2A, USP1, USP15, USP47, UTRN, UXS1, VAV1, VCAN, VPS36, VTI1A, VWA5A, VWF, WDR25, WDR37, WNK2, XCR1, XKR3, XKR4, XKR6, XYLT1, ZBTB16, ZC3HAV1, ZDHHC2, ZDHHC21, ZFAT, ZFYVE1, ZMAT4, ZNF229, ZNF383, ZNF385B, ZNF423, ZNF497, ZNF550, ZXDC

Column: 1471-2164-14-497-S3.xls-gene_cluster_11-Unnamed_2; 1471-2164-14-497-S3.xls-gene_cluster_11-Unnamed_6
Genes (440): ABCA1, ABCC4, ABI3BP, ABTB3, ACOT9, ACSL4, ACTR5, ADAM2, ADAMTS17, ADAMTS8, ADARB1, ADARB2, ADCYAP1R1, ADGRL3, ADGRV1, ADPRHL1, AFF2, AFF3, AGBL4, AGK, AK8, AKAP13, ALDH1L1, ALK, ALPG, ANK1, ANKFN1, ANKK1, ANKS1B, ANO2, APBB2, ARHGAP24, ARHGAP28, ARHGAP6, ARK2C, ARL11, ARMH4, ASB9, ASXL1, ATF2, ATF7, ATOH1, ATP1A3, BCAT1, BCL2L15, BFSP1, BICDL1, BRPF3, BTNL9, C10orf67, C1QTNF7, C22orf31, CACNA1A, CACNA2D1, CACNA2D3, CACNG3, CALN1, CAMK1D, CAMK4, CAT, CCBE1, CCDC3, CCDC38, CD163, CD5, CDC42, CDCA4, CDH2, CDH4, CDH5, CDK19, CELF2, CELSR1, CEP112, CHRNA7, CLASP1, CLDN6, CLINT1, CLMN, CNBD1, CNST, CNTN4, CNTN5, CNTNAP2, CNTNAP4, COL1A2, COL4A1, COL4A4, COL9A1, COMMD10, CORO2B, CPAMD8, CPNE4, CPNE8, CPS1, CREB5, CRIM1, CRYBG3, CSMD1, CSMD2, CST8, CSTF1, CTNNA2, CTNNA3, CTNND2, CYTH4, DAB1, DAPK1, DCUN1D2, DDX10, DEDD2, DEFB119, DEFB121, DGCR2, DGKH, DKK3, DLC1, DLGAP2, DMD, DNAH5, DNAH8, DOCK2, DOCK4, DPP6, DRD2, DSCAM, DST, DYNC1I1, DYSF, EFHC2, EGFL6, ELAPOR2, ENOX1, ENPP6, EPB41L3, EREG, ERGIC2, ERICH3, ERMAP, ESR1, EXO1, FAM110B, FAM13A, FAN1, FBXO16, FGF14, FGL1, FH, FHIT, FLRT3, FMO2, FOXP1, FRMD4A, FSTL4, FXR1, GABRG3, GALNT17, GFM1, GHSR, GLI3, GLI4, GLIS3, GLRA2, GPC5, GPLD1, GPM6B, GPR78, GRAMD1C, GREB1, GRIA4, GRID1, GRIK2, GUCY2F, HACD2, HARS2, HCK, HHAT, HIVEP1, HIVEP3, HK1, HMGN1, HNF4A, HS3ST4, HTR3B, ICA1, IDO2, IFNW1, IGFBP7, IL20RB, INO80, ITGB6, ITPR1, JADE2, JARID2, JAZF1, KANK4, KBTBD12, KCNG4, KCNIP4, KCNJ3, KCNMA1, KCTD10, KCTD15, KCTD8, KIF16B, KIF3B, KLF3, KLHL13, KREMEN1, KRT82, KSR2, L3MBTL3, LANCL1, LDB2, LHFPL6, LHX4, LPP, LRP1B, LRRTM1, LTBP1, LTBP2, LTF, MAGI1, MAGI2, MAML2, MAT2A, MCF2L2, ME3, MECOM, MEIS2, MICAL2, MOXD1, MRPL42, MRPS26, MSANTD4, MSI2, MTCL2, MTNR1B, MYO15A, MYO16, MYRIP, NAALADL2, NCAM2, NDST3, NEBL, NEDD4, NEGR1, NFIA, NKAIN3, NOL4L, NPR1, NPSR1, NR2C1, NREP, NRG1, NRG3, NRIP3, NRP1, NRXN1, NRXN3, NSMCE1, NUP210, OPA1, OPALIN, OR10G2, OR11A1, OR12D2, OR5H2, OR5H6, OR5K4, OR8B2, OR8B3, OR8G1, OR9A4, P4HA2, P4HA3, PACRG, PARVB, PATJ, PCDH15, PCK1, PCM1, PCP4, PDE1C, PDE4D, PGM2L1, PIK3R6, PITPNC1, PLCE1, PLPP4, PLS1, PNPLA1, POFUT1, POLR2B, POMP, PPA2, PPEF1, PRIMA1, PRKCE, PRKN, PRORP, PTGFRN, PTPRM, PTPRT, PTPRZ1, PTX3, PUM1, QPCT, R3HDM1, RAB31, RAB3GAP1, RAD51B, RAI14, RARB, RASIP1, RBFOX1, RCBTB1, REN, RERE, RFX3, RGL1, RIMS1, RIOK2, RNF144A, ROBO2, RREB1, RUNX2, RYR2, RYR3, SAMD3, SCARA5, SCGB1D2, SCHIP1, SCML4, SCUBE1, SDCBP2, SEPHS1, SIPA1L2, SLC13A5, SLC16A12, SLC17A1, SLC17A3, SLC20A2, SLC24A3, SLC26A9, SLC29A3, SLC35F1, SLC35F3, SLC39A11, SLC46A2, SLC49A4, SLC6A20, SLC9A9, SLC9D1, SLCO1B3, SLCO5A1, SMYD3, SNRPF, SORCS2, SOX13, SPATS2L, SPMIP3, SPOCK1, SPOCK3, SPSB4, SRPK2, SRRM4, ST6GAL1, ST6GALNAC3, STC1, STK10, STUM, STXBP4, STXBP6, SYNDIG1, SYNE3, SYNJ1, TAB3, TAF5, TAMM41, TARBP1, TAS2R3, TAS2R5, TATDN2, TCEAL7, TCF20, TCF7L1, TCIM, TEAD1, TECPR2, TEK, TFG, THRB, TIAM1, TM4SF18, TM9SF4, TMEM132D, TMEM164, TMEM74B, TNFRSF17, TNMD, TRAPPC9, TRIM61, TRPC7, TSHZ2, TSPAN18, TSPAN2, TTC12, TTC39B, TUBAL3, TXNRD1, UBR3, USP12, USP28, USP48, USP49, VAV3, VEPH1, VEZT, VN1R4, VPS13C, VPS26A, VPS37C, VSIG1, VSTM4, WDHD1, WDR72, WNT7A, WWOX, XRCC5, XXYLT1, XYLT1, YEATS2, ZDHHC21, ZNF132, ZNF331, ZNF536, ZNF541, ZNF584, ZNF696

Column: 1471-2164-14-497-S3.xls-gene_cluster_12-Unnamed_2; 1471-2164-14-497-S3.xls-gene_cluster_12-Unnamed_6
Genes (314): ABCB5, ABTB2, ACOX1, ACOXL, ACSM3, ADAMTS19, ADAMTSL1, ALDH7A1, ANAPC10, ANK1, ANK3, ANKS1B, ANTXR1, AP1B1, APBA2, APOL4, ASIC2, ASPH, ASXL1, ATP12A, ATP2B2, ATP8A2, AUTS2, AXDND1, BACH2, BAG1, BARX2, BBS9, BIVM, BRIP1, BTF3, CACNB2, CAMK1D, CCDC6, CCDC73, CD2, CDH13, CDKN1A, CERS5, CFAP61, CGNL1, CHI3L2, CHMP5, CHRDL2, CHRM3, CLCN1, CLCN4, CLDN20, CLEC10A, CLEC4C, CLIP1, CLRN3, CLYBL, CMC2, CNTNAP2, COBL, COL24A1, CORO2B, CPE, CPNE4, CREB5, CSGALNACT1, CSMD1, CSTB, CTNNA2, CTNNBIP1, CTNND2, CYB5B, DAB1, DAPK1, DAPP1, DCC, DCUN1D3, DDHD1, DENND3, DLGAP1, DMD, DNAH11, DNAH8, DNAJC25, DOCK8, DOK6, DPP10, DRC8, DROSHA, EGFR, EIF2AK1, ELN, EMCN, EPSTI1, ERG, EYA2, EYA4, F13A1, FAM163A, FGF12, FHIT, FHOD3, FMN2, FOXN3, FRMPD4, FZD8, GABRA1, GABRA5, GADL1, GDF6, GRIK2, GRIN2B, GRN, GUCA1B, GZMA, HABP2, HCK, HHAT, HS6ST3, HTR1A, IFIT2, IFIT5, IFT20, IGSF21, IL17RC, IL38, IMPG1, INTS2, IRF2, KCNAB1, KCNH5, KCNIP4, KCNMA1, KCNQ5, KIAA0408, KIF3B, KLK12, LACTB2, LAMB3, LARGE1, LHFPL3, LHFPL6, LIN28B, LINGO2, LOC400499, LRPPRC, LRRK1, MAP3K13, MARCHF10, MATN1, MATN2, MDGA1, ME3, MED30, MGMT, MRPS10, MSI2, NAV2, NCOR1, NELL1, NEU2, NFASC, NFX1, NHS, NIN, NKAIN3, NLGN1, NLGN4X, NOL4L, NPAS3, NPY, NRG1, NUP54, OLFM4, ONECUT1, OPCML, OR2AT4, OR4D1, OSBPL1A, PAH, PAPPA2, PCDH11X, PCGF2, PCP4, PDC, PDCL3, PDE4DIP, PDK2, PDK4, PDXK, PEPD, PHACTR2, PIGF, PIP5K1B, PLA2R1, PLAGL1, PLCB1, PLCG2, PLEKHA5, POFUT1, POLR3D, PPFIBP2, PPP1R17, PPP2R1A, PRDM5, PRKACG, PRKCQ, PRR5, PRSS2, PRSS48, PRTFDC1, PTDSS1, RAD51C, RBFOX1, RGS7BP, RGSL1, RLN1, RNASE4, RNASEL, RNF213, ROBO1, RORB, RPP40, RRP1, RTL5, RTN4RL1, RTRAF, SAMHD1, SBF2, SCARA5, SCFD2, SCOC, SEC63, SERINC5, SERPINB5, SEZ6, SF3B5, SFI1, SFRP1, SFSWAP, SFTPB, SGIP1, SH3BGRL2, SH3D19, SIL1, SIRPA, SLC14A2, SLC22A23, SLC25A32, SLC25A4, SLC45A3, SLC49A4, SLC6A1, SLC6A17, SLC7A2, SMAD1, SMYD2, SOD2, SORCS1, SOX5, SPON1, SRGAP3, ST6GALNAC5, STEAP1, STUM, SYK, SYN3, TACC2, TBC1D1, TBC1D22A, TEAD1, TEKT1, TFEB, TGFBR2, THUMPD1, TIAM2, TINAGL1, TLL1, TM9SF4, TMC1, TMED3, TMEM132D, TMEM171, TMEM52B, TNFAIP1, TNIP1, TNS3, TRAK1, TRAPPC9, TRERF1, TRIM60, TRIM61, TRMT9B, TTC19, TTC7B, UNC5C, UNC5D, UNG, VIT, VPS54, VRK3, VSTM4, WDR72, WFDC3, WFDC8, WNT5A, WT1, WWOX, XKR9, XRCC4, XXYLT1, XYLB, ZFHX3, ZIC2, ZNF385B, ZNF462, ZNF528, ZNF667

Column: 1471-2164-14-497-S3.xls-gene_cluster_13-Unnamed_2; 1471-2164-14-497-S3.xls-gene_cluster_13-Unnamed_6
Genes (305): AASDHPPT, ABCA1, ABCB11, ABHD2, ABI1, ABTB3, ACTR5, ACYP2, ADAM22, ADARB1, ADD1, ADGRF5, ADGRV1, AEBP2, AFAP1L2, AGAP1, ALAS1, AMBP, ANGPT1, ANGPT4, ANO2, ANOS1, ANXA2, AP3B1, APBA1, ARFIP1, ARHGAP10, ARHGAP25, ARHGEF10, ARID1B, ASB3, ASIC2, ASTN1, ASTN2, ATP6V0D2, ATP8B1, BANF2, BCL11B, BCS1L, BIRC6, BMP6, BRI3BP, BTBD9, C20orf96, C5, C9orf152, CACNA1D, CADPS2, CAMK4, CARD11, CARD14, CCDC91, CCN4, CD59, CDCP1, CDH13, CDH23, CDKAL1, CELF5, CEP43, CERS6, CETN2, CFAP206, CHI3L2, CHIT1, CHST9, CLUL1, CMIP, CNGB1, CNOT9, CNTN5, COG6, COL11A1, COL13A1, COL4A1, CPA3, CRTC3, CSF1R, CSMD1, CTBP2, CTNNA3, CTNND2, CYP2C8, CYYR1, DAAM2, DAPK2, DCLRE1C, DEPDC1B, DGKH, DLC1, DLEU7, DLGAP1, DMAC1, DPF3, DPYD, DSCAM, DYNLRB2, EBF3, EHBP1, ENTPD3, EOGT, ERI3, EXT2, FARS2, FBXW12, FGF10, FGF14, FLRT2, FLYWCH1, FRMD4A, FRMPD4, FUT9, GABRR1, GALNT14, GARRE1, GFRAL, GGT7, GLG1, GLI2, GLT1D1, GMCL1, GNG4, GPC6, GRID2, GRIK1, GRIN3A, GRM7, GTF2B, GTF2IRD1, GUCY1A2, HPSE2, HSD11B1, HUWE1, IL10RA, IL15RA, IL1RAPL1, IQGAP1, KALRN, KANK4, KCNC2, KCNH5, KCNJ1, KCNJ6, KCNN3, KCTD1, KDM4C, KLF17, KPNA1, KRT79, LAMA2, LDLRAD3, LHFPL3, LRP1B, LRRC74A, LTF, LY86, LYRM4, MAGI1, MBNL1, MDGA1, MMP16, MS4A3, MYC, MYO10, MYOF, MYOM1, NAALADL2, NCF2, NDST4, NDUFAF7, NELL1, NELL2, NETO1, NKAIN3, NLK, NME8, NPAS3, NR5A2, NUDT15, OLFML2A, OPCML, OPRD1, OR2B11, OR51A7, OSMR, P2RX6, PAK5, PARP9, PARVA, PDE9A, PDGFD, PDSS2, PDZRN4, PIGN, PKN2, PLB1, PLCB1, PLCD4, PLCXD3, PLPPR5, PLS1, PLSCR1, PLXNB1, PRKCB, PRKCE, PRKCQ, PRKD3, PRKG1, PTPN3, PTPRE, PTPRG, PTPRN2, RAB12, RAD18, RBFOX1, RBMS3, RECQL, RELCH, RFWD3, RGL1, RICTOR, ROBO2, S100A9, SAP130, SAXO1, SCFD2, SDK1, SERINC5, SERPINB5, SETBP1, SGCZ, SHROOM3, SLC14A2, SLC18A1, SLC18A2, SLC22A3, SLC24A3, SLC2A13, SLC35E3, SLC35F1, SLC35F5, SLC6A6, SLC75A1, SLCO1B1, SLCO1B3-SLCO1B7, SLCO2B1, SLIT3, SMG6, SORBS2, SOX5, SP3, SPMIP5, SPTY2D1, SSBP3, STXBP5, SUCLA2, SYK, TACC2, TAS2R13, TBC1D1, TBC1D2B, TENM1, TENT5C, TIAM1, TJP1, TMA7, TMEM135, TMEM18, TMPO, TNC, TP53I11, TREX1, TRIM22, TRIM31, TRIM35, TRIP10, TSG101, UBFD1, UBR3, UEVLD, UGGT1, USP37, VAMP3, VAV2, VAV3, VAX2, VIL1, VN1R4, VSIG1, WDR7, WWOX, YAP1, YBX3, YIPF4, YIPF5, ZFHX3, ZFP90, ZFYVE28, ZMAT4, ZNF114, ZNF142, ZNF180, ZNF365, ZNF385D, ZNF532
